Paper: PMC11576305
Gene lists read by software from the paper's tables and supplementary files (Rummagene). Names were converted to human gene symbols, whatever the organism studied; row order is not kept.

Column: Table1.docx-1-targets_associated_with_17_compounds
Genes (535): CTSL DPP8 TNNI3K HSD17B1 PGR HCRTR1 PLG F3 SLC16A1 HSD11B1 IDH1 ADRA1A ADORA3 DRD3 CA14 CPT1A MAPK14 PDPK1 FABP2 POLB KDM5B IMPDH1 HTR1E SLC5A1 CNR1 MTNR1A CA13 CHEK1 LIMK2 RORC TYRO3 RBP4 PPP1CC HTR6 NR1H3 GSK3B FAP JAK1 MMP13 PIK3CG ABCG2 KCNN3 MAPKAPK2 ADRA2C TTK PIM2 KMT5A GABRB3 MTOR TYMS MST1R FABP5 RPS6KA2 PGK1 FFAR4 GAK PTGDR2 NUDT1 ESR2 GRM4 CHRNB4 KCNA5 ADRA2B ABL1 CA9 ELANE PRSS1 PTGER4 CHRNA7 ICMT BMPR1B NAAA CETP PTGFR CHRNA4 WEE1 GABRG2 FGFR4 CYP11B1 MMP9 DRD2 CYP19A1 BLK FDFT1 TLR7 FFAR1 FLT1 PPARG SERPINA6 GRIA1 CLK3 TOP2A ERBB2 DPP7 TH SLK SIRT2 NR3C2 NCOA2 CDK2 MAP2K1 MCL1 NQO2 FAAH CYP1B1 AURKB ACVR1 TEK PDE4B PRF1 HTR2B RPS6KB1 MAPK1 DRD5 CHRNA3 MAP3K19 CHRNB1 DRD4 HMOX1 PRKDC PARP2 RARA PIM1 NTRK1 PRKCE MMP14 PDE5A CA1 PAK4 NR1H4 EPHB4 PTPRCAP BAD SLC9A1 CREBBP MMP7 PLAA HPGD RBBP9 NR1I2 HSD17B3 LTA4H PDE3A GABBR1 CCNB3 ADAM17 SLC28A2 ALK SIGMAR1 PTAFR PPP2R5A CCND1 HTR2C PSMB5 RORA BMPR1A LCK MMP2 AKR1B1 NOS1 GBA1 CYP26B1 CA4 PLK3 BTK RXRB ADRA2A IRAK4 CIT PDGFRB DPP4 AKR1B10 PDE11A SLC47A1 KCNN1 FLT3 PRMT6 BMPR2 FGR EPHX2 DYRK1A PREP MTNR1B HTR5A PLA2G4A MMP1 RET CDC25A MAOB AGPAT2 ROCK2 OPRD1 MPI VCAM1 RORB PTPN2 HRH1 TNF CYP1A1 EIF2AK4 RIPK2 ADRA1D CYP26A1 YES1 DBF4 CA3 DHFR EP300 BRAF PDE4A TACR3 MAPK8 PPARA MET PTGER3 BRD2 RAF1 IGFBP3 BDKRB2 PYGL ROS1 CLK1 ADK KCNK9 IDO1 CYP51A1 OGT FRK FABP1 PRKCH ABL2 LIMK1 MERTK CDC7 CHRM5 SRD5A2 DAGLA PTPN1 SLC6A2 TBXA2R PARP10 NR4A1 CASP7 TYK2 CCKBR ABCC1 AHR NEK2 GLRA2 LRRK2 PTK6 FKBP1A DRD1 BCL2L1 SRD5A1 TOP1 CYP17A1 SLC22A6 GABRA2 TRPV1 ABCB1 UPP1 DUT HCK CES1 CCNC CDC42 CTSK KCNH2 HSD11B2 MAPK11 UGT2B7 DDR1 ALDH2 CA7 CES2 NPC1L1 APP RARG GRM1 KCNN2 NCOA1 MMP8 FNTA PHF8 CHEK2 PTPRF HTR1F CSNK1D AR EPHA6 RXRA CDK5R1 TGFBR1 RARB STK35 IL2 RXRG CHRM1 STAT3 MAPK10 MIF PDE1A CDK9 SHBG HAO1 OPRK1 GLRA1 KIT CD38 AGTR1 AKT1 CDK1 FABP3 CA12 CAPN1 CASP6 CSF1R PTGS1 KCNK3 PPM1B CA5A PTPRC HTR1A MAP3K3 FLT4 F2 CDK3 MAP4K4 HTR7 PFKFB3 PPP5C ADRA1B KDM5C CCR1 PDE10A BACE1 ADRB2 CA2 PRKAB1 GABRA5 JUN SLC6A3 HTR1B HMGCR ADAMTS5 MKNK1 CHRM4 CA6 HSPA5 PTPN11 ROCK1 BCHE ADORA1 PDE3B TTL SLC10A2 MAPK9 EGFR MAP3K20 CDK8 ADRB3 HRH4 TAAR1 PTGS2 HCRTR2 BMP4 MAPK3 ZAP70 SF3B3 ADH5 HDAC6 IKBKB TERT LIPG HSP90AA1 HTR3A CASP8 PNMT IMPDH2 COMT DHCR7 OPRM1 CDK4 ACHE RAC1 GSTK1 PTGES STK10 AVPR1A ADRB1 CASP3 SLC5A4 PTGDR G6PD PSEN2 PIK3CD BRD9 HTR1D NQO1 PPARD SRC PER2 FPR2 PDE2A ALDH3A1 HRH3 PRKCG FGFR1 CHRM3 BIRC2 NR0B2 AURKA CHRM2 EIF2AK2 NR1D1 TRPA1 HTR2A ACVRL1 MPO JAK2 CLK4 F2RL3 MAOA MKNK2 NPY5R NOS2 SLC1A3 HK2 GPBAR1 BAZ2A PLK1 DYRK1B PI4KB CASP1 TLR9 PRMT8 SYK ITGAL EPHA5 PRKCQ ALOX15 GCK PPIA KDR PRMT1 KDM1A GRM5 SLC5A2 CACNA2D1 GCG CFD HSPA8 PTGER2 HSP90AB1 SLC6A4 DPP9 NAMPT SCD SLC29A1 ADORA2B HRH2 GABRA1 AXL BAZ2B TNKS ALPL ABCC9 HDAC10 CDC45 PARP1 LYN MMP3 MDM2 TBXAS1 SLC18A2 CLK2 GLUL VDR PTPN6 AURKC JAK3 NR3C1 HDAC1 ATP1A1 ALOX12 MME MAP3K8 FABP4 MGLL HSD17B2 SLC5A11 IL6 SCN4A ERN1 MCHR1 CYP2D6 ITK TRPC6 ASAH1 RPS6KA3 BRD4 TGFBR2 CYP1A2 MAP3K2 TRPC3 ESR1 MAN1B1 ADORA2A TRPM8 P2RX7 PIK3CA PDGFRA PDE4D KDM2A ALOX5 PLK4 MARK1 PIK3CB CA5B TSPO PLK2 PPP2CA HK1 POLA1 CCNE1 MAP3K7 DYRK2 F7 XIAP PTGIR CYP11B2 KIF11 CDC25B SAE1

Column: Table1.docx-1-targets_related_to_acute_pharyngitis
Genes (512): IL7 TAC1 DGCR6L HIC2 TNFRSF10B MEFV PRODH MID1 CXCR4 CIC GAA GPT NPM1 ALDH1A2 HAX1 HLA-DQB1 ZNF699 AQP1 F12 EEF1A2 CAMK2B ADH1C NOD2 CD274 NFKB1 NDUFAF6 SCUBE3 TCF4 FZD4 MVK SLC2A3 CYP1A1 PDPN AKT1 TMPRSS2 FBXW11 EYA1 ADCY6 CYP2C9 COL5A1 LAMA2 CFHR5 NPPB SLC29A3 CYP2E1 ATXN2 NGLY1 CTLA4 EDNRA REV3L SPMIP11 SLC34A1 FCN2 SELP FYN SPON2 ALS2 SERPING1 PTEN SERPINB1 CXCR3 TNFSF12 MMP3 KNG1 HLA-DPB1 SCN8A EMP1 MYOD1 IL18 GPN1 CDH1 H2AC18 HP ERVW-1 ZMYND11 IL1RN RIPPLY3 MBD5 IL2 TLR4 CD70 CDH15 F3 FAS ADGRG1 KAT6A ASPA DEAF1 ERBB4 NCAM1 P2RX7 INS IRF6 CXCL8 DLG1 DVL1 CACNA1I PGR TNFRSF1A PI4KA TLR1 CDKN2A GGT1 TAOK3 DSP HIF1A PRPH SBDS COL9A3 SOD1 MYD88 HOXB1 ZEB2 KRT5 UBB DMD ACHE TCOF1 EEIG1 CSF3 HOXA2 UFD1 SET ATP2B3 PLCB4 STAT1 DGCR6 DMAP1 MTHFR EPHX1 RAB11A TNC MBL2 ATP1A3 VAPB GRHL3 ACVR1 YPEL1 SRP54 SLC1A3 CR2 KCNQ5 GSTP1 PLEKHA7 CYP2C8 F2 NGF CD44 PRKD1 TSSK2 SPEG ARF3 CSF2 COMT GSC2 FADD FUS COL11A2 TBX3 TSEN2 GRIN1 TP53 PPARA TWIST1 CACNA1A SELE EGF ELANE CD27 HLA-B KIF1A ASAH1 CTNNB1 EBAG9 CRP SRPX2 ADH1B TAFAZZIN ITSN1 HLA-C KRT24 POF1B PDGFRA ADGRF5 MGMT HOXA3 IL6 GTF3A CD46 CP SMAP2 IFNG MYOT CUX1 TUBA1A ADNP ALB TF SEPTIN5 PTCH1 LACTB TNF SERPINC1 KDM5B P4HA2 RASSF1 SRC CSNK2B ISL1 TTR EDA2R CNTNAP2 SH2D1A TGFBR2 CPA6 SDHB SPECC1L BRSK2 TANGO2 BLK PABPN1 CSF3R FCGR1A TLR5 CYP2B6 RAI1 NPY COL1A1 BMP2 JUP RIGI IL1R1 CD40LG NAT2 HIVEP2 ASH1L ADH1A SLC6A4 DES GSTM3 AKR1A1 EXOSC9 PLAUR DOCK8 KRT13 TCIRG1 MED12L AP3B1 RPL4 VCAN SEPSECS GSTT1 ERBB2 HTR2A ATP1A2 DLL1 CLTCL1 IRF2BP2 HSPD1 TAF1 ICAM1 SMARCA4 NAGLU SNCA XPNPEP2 HIRA HLA-A NKX2-6 BDNF ALG12 CD79A SYNGAP1 FTL AASS ZBTB7A ALDH2 HTT CD36 EPB41L1 TTC7A MSX1 TAOK1 FLCN GABRA2 GIPC1 NRP1 CREB1 LZTR1 ZNF74 MED15 FGF10 CXCL9 MTRFR GZMB SLC25A1 LHPP HLA-DRB1 GATM CNTNAP1 EDN1 SLAMF1 SOX3 LRP5 STAT2 MPO FCGR3B TLR3 SYP TGFB1 XIAP GATA4 EPX TBX1 DLX4 LGI3 YY1 GRIA1 DMPK MSN MS4A1 ING1 TNFRSF13C NKX2-3 DRD2 DYNC1H1 PRKCD CYP26A1 MUC1 CTSD SPATA22 CARD8 CCND1 KCNQ2 FMOD FMR1 NFIX FIG4 IL1A CS APEH TSEN34 GNAI3 EGFR XRCC3 CD1A DGCR8 RHOA FASLG MAPT XRCC2 RANBP1 PTPN22 SERPINB13 CD81 LEP MMP7 CTTN SF3B2 TSEN54 MASP2 FCGR3A CREBBP MYT1L NLRP3 USB1 CDK4 SLURP1 IFNB1 OGG1 IL5 G6PC3 SERPINA3 EHHADH CAMK2N2 SETD1B NBEA CXCL12 MRPL40 SPAG7 ECM1 CACNG2 GRIN2B IL4 PCMTD1 DEFB4A TAS2R16 COL27A1 CDKN1A GFI1 NLRC4 TP63 LRP12 CCL2 HCRT COL9A2 FCGR2A IFNA1 CD8A IKZF1 GSTM1 CAMK2A ESS2 CHD7 PLG PITX2 CYP3A4 IL1B ACE ACE2 COL11A1 GAL COL2A1 MMP9 MATN3 CCR6 TYK2 IGF1 ADH5 IL13 CD19 NECTIN1 IL10 ICOSLG MMP2 TLR2 CDC45 PRICKLE2 ACP1 CLTC RAG2 GNB1L BMP4 AP4E1 CTNS TNFRSF10A DGCR2 VEGFA FGF8 ATM LAMC3 CASP3 COL9A1 SCN2A IFIH1 ICOS EDA CD4 EPCAM KIRREL3 HLA-DQA1 CALCA LOXL3 SLC11A1 PIK3AP1 HOXA1 PLXND1 ING3 RILPL1 COL5A2 TGM2 NOTCH2NLC TSEN15 YAP1 NKX2-5 PPL NRG1 CHAF1A BCL2 TNFRSF13B TRPM3 MAOB ARHGAP29 LGALS3 LCK PIK3CA MAOA CSF1 TBX10 TLR7 IL17A ERLIN2 NFE2L2 CASP1 ENO2 HSPG2 CHAMP1 SLC6A1 CLPB SPP1 CRKL MYOM2 BCL2L2-PABPN1 TBX5 SLC6A3 LAMP1 SNAI1 NFKB2 STAT3 MMP11 TGFBR1 HSPA4 PTGS2 PPP3CA SETX DROSHA IFNAR1 GHRL UGT1A6 MATR3 VPS53 USP22 COL20A1

Column: Table1.docx-1-55_common_targets_between_drug_and_disease; Table1.docx-5-Name
Genes (53): PGR IL2 ELANE MMP3 DRD2 COMT PPARA TYK2 BMP4 MMP2 SRC CREBBP GRIA1 IL6 SLC1A3 ALDH2 MAOA SLC6A4 CDC45 PTGS2 HTR2A F3 P2RX7 ACHE BLK MAOB TLR7 F2 ACVR1 PDGFRA MPO GABRA2 EGFR TGFBR1 CYP1A1 AKT1 LCK CYP26A1 CCND1 XIAP MMP9 PLG SLC6A3 TGFBR2 CDK4 STAT3 CASP1 ADH5 PIK3CA CASP3 TNF ERBB2 MMP7

Column: Table1.docx-2-Target_A
Genes (35): CREBBP MMP9 TGFBR1 DRD2 ERBB2 CASP1 IL6 PPARA TGFBR2 PGR CYP1A1 F2 ELANE COMT HTR2A ALDH2 AKT1 PDGFRA BLK BMP4 ADH5 LCK CDK4 PIK3CA CCND1 PTGS2 CASP3 ACVR1 F3 MMP2 STAT3 SRC EGFR IL2 MMP3

Column: Table1.docx-2-Target_B
Genes (36): COMT IL2 BMP4 CASP3 PIK3CA SLC6A3 ALDH2 SLC6A4 MMP2 PLG MPO MAOA XIAP ERBB2 IL6 EGFR PPARA PTGS2 MMP9 STAT3 DRD2 LCK PDGFRA CREBBP MMP7 SRC CYP26A1 TYK2 TGFBR2 F3 PGR TNF CYP1A1 MMP3 CDK4 MAOB
